Paper: PMC4042236 (part 2 of 3)
Gene lists read by software from the paper's tables and supplementary files (Rummagene). Names were converted to human gene symbols, whatever the organism studied; row order is not kept.

Column: 1471-2164-14-S8-S3-S2.xls-H3K27me3_treatment_pattern-GeneSymbol
Caption: We have identified a total of 10,067 DHMSs for H3K**2**  Additional file 2  Click here for file
Genes (2345): A1CF, A2M, AADACL2, AADAT, AAR2, ABCA13, ABCB1, ABCB4, ABCB7, ABCC4, ABCC8, ABCG2, ABCG4, ABCG8, ABITRAM, ACAA2, ACER1, ACO1, ACOXL, ACP3, ACSL6, ACSM4, ACSS3, ACTL8, ACTN2, ACTR3, ACVR1C, ADAD1, ADAM12, ADAM22, ADAM23, ADAM28, ADAM7, ADAMDEC1, ADAMTS1, ADAMTS16, ADAMTS17, ADAMTS18, ADAMTS19, ADAMTS2, ADAMTS20, ADAMTS3, ADAMTS9, ADAMTSL1, ADAMTSL3, ADAR, ADCK1, ADCY1, ADCY5, ADCY8, ADCYAP1, ADCYAP1R1, ADGB, ADGRD1, ADGRG4, ADGRG5, ADGRL2, ADGRV1, ADORA1, ADORA2B, ADPGK, ADRA1A, ADRA1B, ADRA1D, ADRA2A, ADRA2C, ADTRP, AFAP1L2, AFF3, AFM, AGAP1, AGBL1, AGBL4, AGMO, AGTPBP1, AGTR1, AGTR2, AIPL1, AKIRIN2, ALB, ALDH18A1, ALDH1A1, ALDH1L1, ALDOB, ALG13, ALG14, ALK, ALLC, ALOX12, ALOX5, ALX1, ALX4, AMMECR1, AMOT, ANGPT1, ANKH, ANKRD30A, ANKRD36B, ANKRD7, ANKS4B, ANO2, ANO3, ANO4, ANO5, ANP32D, ANTXRL, ANXA1, ANXA2, AOAH, AP1S2, AP5M1, APBA1, APBB1IP, APC, APCDD1, APOBEC1, AQP12B, ARGLU1, ARHGAP15, ARHGAP20, ARHGAP26, ARHGAP28, ARHGAP44, ARHGEF1, ARHGEF12, ARHGEF26, ARHGEF7, ARID1B, ARL14EP, ARMH4, ARSF, ASAH2, ASAP1, ASB18, ASB4, ASB9, ASCL4, ASIC2, ASMT, ASPA, ASPH, ASRGL1, ASTN1, ASTN2, ASXL3, ASZ1, ATF3, ATG4A, ATG4C, ATL2, ATOH1, ATP11B, ATP11C, ATP13A4, ATP13A5, ATP1B4, ATP2B2, ATP2C2, ATP4B, ATP5MC3, ATP6AP2, ATP8A1, ATP8A2, ATP8B1, ATP9A, ATRNL1, ATXN3L, AVPR1A, AWAT1, B3GALT1, B3GAT1, B3GAT2, B3GLCT, BACH2, BARHL2, BARX2, BBS5, BCAN, BCAS1, BCL11A, BCL11B, BCL2, BCL9, BCLAF3, BCOR, BDH1, BEND4, BEND7, BET1, BEX2, BEX3, BEX4, BICDL1, BIN1, BLCAP, BLK, BMP10, BMP2, BMP3, BMP6, BMP7, BMPER, BMPR1B, BMX, BNC2, BNIP2, BPIFA1, BPIFA3, BPIFB4, BPIFB6, BPNT2, BRS3, BSX, BTBD3, BTNL2, BTNL3, BTNL9, BUB3, C10orf53, C10orf67, C10orf71, C10orf90, C11orf58, C12orf75, C14orf39, C18orf54, C1orf198, C1orf87, C2CD4B, C2orf69, C3orf49, C4BPA, C4orf33, C4orf50, C5orf15, C5orf47, C5orf58, C6, C7orf33, C8orf34, C8orf48, C9, C9orf72, CA10, CA8, CAAP1, CABS1, CACNA1B, CACNA1C, CACNA1D, CACNA1E, CACNA2D1, CACNA2D3, CACNB2, CACNB4, CACNG2, CACNG3, CACUL1, CADM2, CADPS, CALB2, CALCR, CAMK1D, CAMKMT, CAMTA1, CAND1, CAPN13, CAPN14, CAPN6, CAPN8, CAPN9, CASK, CATSPERB, CBFA2T3, CBLL2, CBLN1, CBLN2, CCDC102B, CCDC152, CCDC160, CCDC170, CCDC171, CCDC174, CCDC178, CCDC181, CCDC185, CCDC198, CCDC66, CCDC73, CCDC74A, CCDC93, CCL1, CCM2L, CCNA1, CCND2, CCNG1, CCNH, CCNQ, CCR1, CCR2, CCR3, CD1B, CD1E, CD33, CD34, CD38, CD3E, CD40, CD40LG, CD47, CD5L, CD6, CD69, CD82, CDC14C, CDCA2, CDCA7, CDH13, CDH17, CDH20, CDH22, CDH23, CDH4, CDK14, CDK15, CDS1, CDX1, CDYL2, CEACAM1, CEACAM21, CEACAM4, CEACAM7, CEACAM8, CELF2, CEMIP, CENPW, CEP112, CEP120, CEP135, CEP15, CES5A, CETN1, CETN3, CFAP161, CFAP20DC, CFAP221, CFAP299, CFAP418, CFAP46, CFAP54, CFAP61, CFAP70, CFAP77, CFAP91, CFI, CFTR, CGA, CH25H, CHCHD3, CHCHD6, CHD1, CHD6, CHD9, CHMP1B, CHRDL1, CHRM2, CHRNA4, CHRNA7, CHST1, CHST9, CHSY3, CIBAR1, CIDEA, CLC, CLCN5, CLEC12A, CLEC3A, CLEC4D, CLEC6A, CLGN, CLIC6, CLINT1, CLMN, CLMP, CLNK, CLRN1, CLSTN2, CLVS1, CLYBL, CMC1, CMYA5, CNBD1, CNGA2, CNIH3, CNKSR2, CNKSR3, CNOT6, CNPY1, CNTLN, CNTN1, CNTN5, CNTNAP4, COBL, COL11A1, COL13A1, COL14A1, COL15A1, COL19A1, COL22A1, COL23A1, COL24A1, COL25A1, COL26A1, COL4A5, COL4A6, COL6A1, COL6A6, COL9A1, COLEC10, COLEC12, CORIN, COX4I1, COX7B2, COX7C, CPA3, CPA6, CPB1, CPEB1, CPEB3, CPED1, CPLX2, CPLX4, CPNE4, CPPED1, CPS1, CPVL, CPXM1, CPZ, CR1, CRB1, CRIPTO3, CRISP1, CRISPLD1, CRLF1, CRPPA, CRTAC1, CRTAM, CRX, CRYL1, CSMD1, CSMD2, CSMD3, CSN1S1, CSN2, CSRNP3, CSRP3, CST2, CST4, CST5, CST7, CST9, CST9L, CSTF2, CT47B1, CT55, CTAG1A, CTAGE1, CTCFL, CTH, CTIF, CTNNA2, CTNNAL1, CTNNBL1, CTNND2, CTPS2, CTXN3, CUX2, CWC22, CXADR, CXCL10, CXCL12, CXCL13, CXCL14, CXCR4, CXorf58, CXorf66, CYP11B1, CYP2A13, CYP39A1, CYP3A4, CYP3A43, CYRIA, CYSLTR2, CYSTM1, CYTIP, CYTL1, DAAM1, DAB1, DACH1, DACT1, DACT2, DAD1, DAPL1, DBX1, DBX2, DCANP1, DCC, DCD, DCDC1, DCHS2, DCSTAMP, DCX, DDX1, DDX53, DEFB112, DEFB116, DEFB118, DEFB119, DEFB123, DEFB126, DEFB128, DEFB129, DEFB136, DENND11, DEPDC1, DEUP1, DGKB, DGKG, DGKI, DHRS2, DHRSX, DIAPH2, DIAPH3, DICER1, DIO3, DIP2C, DIPK1C, DIPK2A, DIPK2B, DIRAS2, DISP1, DISP3, DKK2, DLEU7, DLG1, DLG2, DLGAP2, DLGAP4, DLX3, DLX5, DMRT1, DMRT2, DNAAF11, DNAAF6, DNAH12, DNAH14, DNAH17, DNAH6, DNAH8, DNAJB6, DNAJB9, DNTT, DOCK1, DOCK10, DOCK11, DOCK2, DOCK4, DOCK5, DOCK8, DOK2, DOK5, DOK6, DPP6, DPY19L2, DPYSL3, DPYSL5, DRC11, DRD1, DRD2, DSC2, DSC3, DSCAML1, DSG1, DSG4, DTHD1, DTNA, DTNBP1, DYNAP, DYNC1I1, DYNLT3, EBF1, EBF2, EBF4, ECEL1, ECT2, EDA, EDDM3B, EDIL3, EDN3, EDNRB, EFCAB3, EFCAB6, EFCAB8, EFHC2, EFNA5, EFNB1, EGFL6, EGFLAM, EGFR, EGR4, EID2, EIF2AK3, EIF3E, EIF3H, ELAC2, ELAVL4, ELF3, ELF5, ELMO1, ELMOD1, EMC2, EMCN, EML4, EML5, ENAH, ENOX2, ENPEP, ENPP2, ENPP4, ENPP5, ENPP6, ENTREP1, ENY2, EOGT, EPCIP, EPHA5, EPHA6, EPHA8, EPHB1, EPHB3, EPHB6, EPPIN, ERBB4, ERC2, ERCC4, ERG, ERI1, ERICH1, ERICH3, ERICH4, ERMN, ERMP1, ERP44, ESRP1, ESRRG, ESX1, ETV3, ETV6, EVA1A, EVX2, EXOC2, EXOC5, EYA1, EYA4, EYS, F11, FABP2, FAM110B, FAM111B, FAM124A, FAM13C, FAM170A, FAM170B, FAM174B, FAM178B, FAM187B, FAM199X, FAM209B, FAM20A, FAM241A, FAM241B, FAM3D, FAM78B, FAM9B, FAM9C, FANK1, FAR1, FAR2, FAS, FAT2, FAT3, FBXL17, FBXL4, FBXO32, FBXO38, FBXO4, FBXO5, FBXO8, FBXW11, FCHSD2, FCN1, FCRL1, FCRL2, FCRL3, FCRL4, FCRL5, FDCSP, FER, FER1L6, FERMT1, FEZF2, FFAR2, FFAR3, FGD5, FGF1, FGF12, FGF13, FGF14, FGF18, FGF20, FGF23, FGF6, FGF9, FGGY, FHAD1, FHIT, FHL1, FHL5, FJX1, FLRT2, FLT1, FMN1, FMOD, FOXA2, FOXB1, FOXB2, FOXD2, FOXD3, FOXG1, FOXI1, FOXI3, FOXN4, FOXP2, FRA10AC1, FRAS1, FREM2, FREM3, FRG1, FRMD1, FRMD3, FRMD4A, FRMD4B, FRMD5, FRMD7, FRMPD1, FRMPD2, FRMPD4, FSHR, FSTL4, FSTL5, FTMT, FZD1, FZD7, G2E3, G6PC2, GABBR2, GABRA4, GABRB1, GABRB2, GABRR2, GABRR3, GAD2, GADL1, GAL, GALNT10, GALNT12, GALNT13, GALNT18, GALNT2, GALNT5, GALNT9, GALNTL5, GALNTL6, GALR1, GAP43, GAPT, GAS2, GAS7, GATA4, GATA6, GCA, GCC1, GDA, GDF10, GDF6, GDNF, GEMIN8, GFRA2, GFRA4, GFRAL, GGTA1, GGTLC1, GGTLC2, GHR, GJB6, GJB7, GJD2, GK2, GLOD5, GLRA2, GLRA3, GLYAT, GNAI1, GNAL, GNAS, GNG7, GOLGA6D, GOLGA6L1, GOLIM4, GPC3, GPC4, GPC5, GPM6A, GPM6B, GPR12, GPR149, GPR158, GPR173, GPR26, GPR27, GPR35, GPR50, GPR55, GPR78, GPR83, GRAMD1B, GRB14, GREB1, GRHL2, GRIA2, GRIA3, GRIA4, GRID1, GRID2, GRIK1, GRIK2, GRIK3, GRIK4, GRIK5, GRIN2B, GRIN3A, GRIP1, GRK5, GRM1, GRM2, GRM5, GRM8, GRP, GRPR, GSDMC, GSPT2, GSTA2, GSTA3, GSTM3, GSX1, GUCA2B, GUCY1A1, GUCY1B1, GUCY2F, GULP1, GYPA, GYPC, H2AP, H2BW1, H2BW2, H3-4, HABP2, HAND1, HAND2, HAPLN1, HBD, HCK, HCRTR2, HDAC4, HDAC8, HDDC2, HECW1, HEPACAM2, HERPUD2, HEY2, HFM1, HGF, HHAT, HHIPL2, HIF3A, HIPK3, HLA-DOA, HLA-DPA1, HLA-DPB1, HLA-DQA2, HLA-DQB1, HLA-DQB2, HLA-DRA, HLA-E, HMCN1, HNF4G, HNRNPA3, HPGDS, HPSE2, HRH2, HRH4, HRNR, HS3ST1, HS3ST2, HS6ST2, HSD17B12, HSD17B3, HSF2, HSF5, HTATIP2, HTR1E, HTR1F, HTR2A, HTR2C, HTR4, HUNK, HUWE1, HYDIN, IAPP, IBTK, ICE1, ICOS, ID4, IER3IP1, IER5, IFNG, IFT80, IFTAP, IGF1R, IGF2BP1, IGFBP2, IGFBP5, IGFL1, IGFL3, IGSF1, IGSF10, IGSF11, IGSF21, IKZF1, IKZF3, IL10RA, IL13RA2, IL1RAPL1, IL1RAPL2, IL2, IL20RA, IL22, IL26, IL3, IL36B, IL36G, IL7, ILDR2, IMPA2, INPP4B, INSC, INSIG2, INSM2, INTS10, INTS6L, IPCEF1, IPO5, IQCJ, IQGAP2, IQSEC2, IRAG1, IRAK3, IRF4, IRF8, IRS4, IRX2, IRX4, ISL1, ISM1, ISOC1, ITGA11, ITGA8, ITGA9, ITIH2, ITIH5, ITK, ITPRID1, IYD, JADE3, JAG1, JAKMIP1, JAKMIP2, JAML, JHY, JPH2, JRKL, KALRN, KBTBD8, KCNA1, KCNA2, KCNA3, KCNA5, KCNA6, KCNAB1, KCND2, KCND3, KCNE5, KCNH7, KCNIP1, KCNIP4, KCNJ2, KCNJ3, KCNJ9, KCNK10, KCNK9, KCNMA1, KCNMB2, KCNN2, KCNN3, KCNQ1, KCNV1, KCTD12, KCTD16, KCTD19, KCTD8, KDM4C, KDM4D, KHDRBS3, KIAA1210, KIAA1217, KIF16B, KIF26B, KIF2A, KIF2B, KIRREL1, KIRREL3, KIT, KIZ, KL, KLF12, KLF4, KLF6, KLHL1, KLHL13, KLHL14, KLHL15, KLHL25, KLHL29, KLHL32, KLHL34, KLK4, KLKB1, KLRD1, KRABD4, KRT2, KRT222, KRT24, KRT26, KRT72, KRT76, KRT77, KRT9, KRTAP13-3, KRTAP15-1, KRTAP19-8, KRTAP21-1, KRTAP23-1, KRTAP25-1, KRTAP26-1, KRTAP4-4, KRTAP8-1, KSR1, KXD1, L3MBTL1, LACRT, LAIR1, LALBA, LAMA4, LANCL2, LARGE1, LARP7, LBP, LCE2B, LCP1, LCP2, LDB2, LDLRAD4, LELP1, LEMD1, LEMD3, LEUTX, LGALS14, LGALSL, LGMN, LGR5, LHFPL1, LHFPL3, LHFPL6, LIFR, LILRA1, LILRA3, LILRA5, LILRB1, LILRB5, LIN28B, LIN7A, LINGO2, LIPC, LIPG, LIPM, LIPN, LIX1, LMBRD1, LMO2, LMO7, LNPK, LONRF2, LONRF3, LOXHD1, LPA, LPCAT1, LPCAT2, LPIN1, LPL, LRATD2, LRCH1, LRCH2, LRIF1, LRMDA, LRP1B, LRP2, LRRC36, LRRC7, LRRIQ3, LRRK2, LSM14A, LUZP2, LUZP4, LYLDT1, LYPD5, LYPLAL1, LYRM9, LYSMD3, LYZL1, LZTS1, MACROD2, MACROH2A1, MACROH2A2, MAD2L1, MAF, MAGEA1, MAGEA8, MAGEA9, MAGEB2, MAGED1, MAGED4, MAGI1, MAGI2, MAL, MAMLD1, MAN1A1, MAN1A2, MANEA, MAOA, MAOB, MAP1B, MAP2K4, MAP2K6, MAP3K1, MAP3K7, MAP7, MAP7D2, MAP7D3, MAP9, MAPK4, MAPRE2, MARCKS, MARCO, MAS1L, MAST4, MAT2B, MATN4, MB21D2, MBIP, MBNL1, MBNL2, MBNL3, MBTPS2, MC3R, MC4R, MCC, MCF2, MCF2L, MCTP1, MCTP2, MDFIC, MDH1B, MED12L, MED13L, MED14, MED30, MED9, MEDAG, MEF2C, MEGF10, MEGF11, MEIS1, MELK, MEOX2, MEP1A, MEPE, MERTK, METTL24, METTL4, MGAT5B, MICU1, MICU3, MID1IP1, MID2, MINAR1, MIS18A, MITF, MLYCD, MMP10, MMP2, MMP20, MMP26, MMP3, MMS22L, MNDA, MNS1, MOBP, MON1B, MORC1, MORC4, MOXD1, MPDZ, MPHOSPH6, MPPED2, MPZL2, MRAP2, MRGPRX1, MRGPRX2, MRGPRX3, MRGPRX4, MRO, MRPL46, MRPS33, MRPS9, MSC, MSI2, MSL3, MSR1, MSRB3, MSX1, MSX2, MTCL3, MTDH, MTM1, MTMR1, MTMR9, MTPN, MTUS2, MTX3, MUC17, MUC20, MVB12B, MXRA5, MYC, MYCBP2, MYH11, MYH2, MYH3, MYH4, MYH6, MYH8, MYL1, MYO16, MYO3A, MYO3B, MYO5B, MYOCD, MYOM2, MYRIP, MYT1, MYT1L, MZT1, N4BP1, NAA11, NAALAD2, NAF1, NALCN, NALF1, NAT1, NAV3, NBAS, NBEA, NBPF11, NBPF15, NCALD, NCAM1, NCK2, NCKAP1L, NCR2, NDNF, NDP, NDUFA10, NDUFAF4, NEB, NECAB2, NECTIN1, NECTIN3, NEDD1, NEFL, NEFM, NEGR1, NEK6, NELFCD, NELL2, NEO1, NETO1, NEURL1B, NEUROD4, NEUROD6, NEUROG1, NFAM1, NFASC, NFATC2, NFIB, NGF, NGFR, NHLRC3, NHS, NHSL2, NINL, NIPAL4, NIPBL, NKAIN3, NKRF, NKX2-2, NKX2-4, NKX3-1, NKX6-2, NLGN1, NLRP1, NMNAT3, NMS, NOCT, NOX4, NPAS3, NPS, NPVF, NPY, NR0B1, NR1H4, NR4A3, NRAP, NREP, NRG1, NRG2, NRK, NRN1, NRXN2, NRXN3, NSDHL, NSG2, NSUN3, NT5M, NTF3, NTM, NTN1, NTNG1, NTNG2, NTRK2, NTRK3, NTS, NUAK1, NUDT11, NUDT12, NUDT7, NUF2, NUGGC, NUP62CL, NXF3, NXPE2, NXPH2, NYAP2, OBI1, OBP2A, OCRL, ODAD2, ODAM, ODF2L, OLFM3, OLFM4, OLFML3, OLIG1, OLIG2, OLIG3, ONECUT1, ONECUT2, OPA1, OPHN1, OPN4, OPRM1, OR10A7, OR10G2, OR10P1, OR10R2, OR11A1, OR13D1, OR13H1, OR1G1, OR2A12, OR2A14, OR2A2, OR2A5, OR2B3, OR2B6, OR2J2, OR2J3, OR2W1, OR2Y1, OR4D1, OR4D10, OR4E2, OR4F15, OR4F6, OR4K1, OR4K17, OR4K2, OR4K5, OR4L1, OR4N5, OR51A7, OR51B2, OR51B4, OR51B5, OR51B6, OR51D1, OR51E2, OR51F1, OR51F2, OR51I1, OR51L1, OR51S1, OR51T1, OR51V1, OR52A1, OR52A5, OR52K1, OR52N4, OR52R1, OR56B1, OR5AC2, OR5AK2, OR5H14, OR5H6, OR5K4, OR6A2, OR6B3, OR6C65, OR6C68, OR6C70, OR6C74, OR6K3, OR6K6, OR6M1, OR6N2, OR8A1, OR8B12, OR8B2, OR9K2, ORC5, OTC, OTOR, OTP, OTUD7A, OVOL2, OXGR1, P2RY1, P2RY12, P2RY2, P3H2, P4HA1, PABIR2, PACRG, PAGE4, PAK3, PAK5, PALLD, PALM2AKAP2, PAMR1, PANX3, PAPPA2, PAPSS1, PAQR3, PARD3B, PARP1, PARP11, PARP8, PASD1, PATE1, PAX1, PAX2, PAX3, PAX5, PAX6, PBX1, PCDH1, PCDH10, PCDH15, PCDH19, PCDH7, PCDH9, PCK1, PCLO, PCSK2, PCSK5, PCYT1B, PDCD6IP, PDE10A, PDE1C, PDE3A, PDE3B, PDE4B, PDE4D, PDE4DIP, PDE5A, PDGFRA, PDHA2, PDK3, PDLIM3, PDLIM5, PDYN, PDZD11, PDZD2, PDZRN3, PDZRN4, PEBP4, PELI1, PELI2, PELO, PEX2, PFDN4, PFKP, PGM5, PGRMC1, PHACTR1, PHACTR3, PHEX, PHF6, PHKA1, PHYHIPL, PI3, PIEZO2, PIGN, PIK3C2B, PIK3C3, PIK3R6, PIP5K1B, PIR, PITX2, PIWIL3, PIWIL4, PJA1, PJA2, PKDCC, PKHD1, PKHD1L1, PKIA, PKIB, PKN2, PLA2G4C, PLAAT1, PLAC1, PLAC8L1, PLBD1, PLCB1, PLCL1, PLCL2, PLEKHG1, PLEKHG3, PLEKHS1, PLOD2, PLP1, PLPP4, PLPPR1, PLPPR4, PLPPR5, PLRG1, PLS3, PLSCR5, PLXNA2, PLXNA4, PLXNC1, PM20D1, PMAIP1, PMEPA1, PMP22, PNLIPRP1, PNMA3, PNMA5, PNMA8A, PNRC1, POC5, PODXL, POLA1, POTEB, POU2AF1, POU2AF2, POU2AF3, POU2F3, POU3F2, POU4F1, POU4F2, POU4F3, POU6F2, PPARGC1A, PPDPFL, PPFIA2, PPP1R14C, PPP1R3A, PPP1R3B, PPP1R9A, PPP2R2B, PPP4R2, PRB2, PRDM11, PRDM13, PRDM6, PRDX4, PRELID3B, PRELP, PREX1, PREX2, PRIMA1, PRKAR2B, PRKCB, PRKCE, PRKCQ, PRKD1, PRKG1, PRKN, PRKX, PRLR, PRMT6, PROK2, PROKR2, PROM1, PROX1, PRPS1, PRPS2, PRR27, PRRG1, PRRT4, PRSS1, PRSS2, PRUNE2, PSAP, PSD3, PSG3, PSMA1, PSMA5, PSMA8, PSMD7, PTCHD1, PTGER3, PTH2R, PTN, PTPN5, PTPRB, PTPRN2, PUDP, PUM3, PURG, PUS7L, PWWP3B, PXYLP1, PYHIN1, PZP, RAB11FIP4, RAB20, RAB32, RAB37, RAB38, RAB3C, RAB40A, RAB40AL, RAB4A, RADX, RAG1, RAI2, RALGAPA2, RAMP3, RANBP3L, RAP2A, RAP2C, RAPGEF1, RASGEF1C, RBBP7, RBM19, RBM41, RBM43, RBMX, RBMX2, RBMXL2, RBP3, RCAN2, RCN1, RDH10, RDH12, REC114, RELN, REPS2, RFX3, RFX4, RFX6, RGMB, RGS13, RGS17, RGS22, RGS6, RGS7, RGS7BP, RGSL1, RHOBTB3, RHOJ, RHOU, RHOXF1, RIMS1, RIMS2, RIMS4, RIN2, RIOK2, RIT2, RLF, RMDN2, RMP64, RNASE1, RNASE11, RNASE2, RNASE3, RNASE4, RNF128, RNF130, RNF144A, RNF150, RNF17, RNF32, RNF43, RNPC3, ROBO1, ROBO3, ROPN1, ROPN1B, ROR2, RORB, RP1L1, RP2, RPAP3, RPGR, RPL38, RPL7, RPP21, RPS12, RPS24, RPS6KA2, RPS6KA3, RRAGC, RRP15, RSPH14, RSPO2, RSPO3, RSRC1, RTL1, RTL4, RTL8B, RTL9, RTP5, RUBCNL, RUNX1, RUNX1T1, RWDD3, RXFP2, RXRG, RYR3, S1PR1, SACK1B, SAGE1, SALL4, SAMD12, SAMD3, SAMD5, SAP130, SATB1, SATB2, SAXO1, SBSPON, SCAND3, SCARA3, SCEL, SCFD1, SCGB2A2, SCGN, SCHIP1, SCML4, SCN10A, SCN11A, SCN1A, SCN2A, SCN3A, SCN3B, SCN5A, SCN7A, SCUBE1, SDC3, SDK1, SDK2, SEC11C, SEC23A, SEC24B, SEC61B, SEC61G, SEMA3D, SEMA3E, SEMA5B, SEMA6A, SEMG1, SEMG2, SERBP1, SERPINA7, SERPINB8, SERPINI1, SERTAD4, SERTM1, SESN3, SETBP1, SETD4, SETMAR, SFMBT2, SFRP1, SFRP2, SFRP5, SFSWAP, SFXN1, SGCD, SGCG, SGCZ, SH3BGRL2, SH3BP4, SH3GL2, SH3KBP1, SH3RF2, SHANK1, SHISA2, SHISA3, SHISA7, SHROOM2, SHROOM4, SHTN1, SIAH3, SIGLEC12, SIGLEC14, SIGLEC6, SIGLEC8, SIGLEC9, SIGLECL1, SIKE1, SIM1, SIRPA, SIRPD, SIRPG, SIX6, SKA1, SKAP1, SLAIN1, SLC10A1, SLC13A3, SLC14A2, SLC16A9, SLC17A1, SLC18A1, SLC18A2, SLC19A1, SLC1A3, SLC22A10, SLC22A11, SLC22A23, SLC22A24, SLC22A9, SLC24A2, SLC24A3, SLC25A13, SLC25A14, SLC25A36, SLC25A52, SLC27A6, SLC2A10, SLC30A10, SLC30A8, SLC35F1, SLC35F4, SLC36A2, SLC38A11, SLC44A3, SLC44A5, SLC46A3, SLC4A10, SLC4A4, SLC4A8, SLC5A1, SLC6A14, SLC6A17, SLC6A3, SLC7A14, SLC8A3, SLC9A2, SLC9A4, SLC9A6, SLC9A7, SLC9A9, SLCO1A2, SLCO1B1, SLCO1C1, SLCO5A1, SLCO6A1, SLIT1, SLIT2, SLIT3, SLITRK5, SLN, SLPI, SMAD2, SMARCA2, SMARCAD1, SMIM20, SMOC2, SMPDL3A, SMPX, SMYD2, SNAI2, SNAP25, SNAP91, SNCAIP, SNTB1, SNTG1, SNTG2, SNTN, SNX19, SNX2, SNX7, SOBP, SOCS6, SORBS1, SORCS1, SORCS2, SORL1, SOX21, SOX5, SOX6, SOX9, SPACA1, SPAG17, SPAM1, SPANXA2, SPARC, SPATA16, SPATA17, SPATA18, SPATA9, SPATS1, SPEF2, SPHKAP, SPINK1, SPINK5, SPMIP7, SPO11, SPOCK1, SPOCK3, SPON1, SPRR2G, SPSB4, SPTA1, SPTLC3, SPTSSB, SRC, SRSF6, SS18, SST, SSX5, ST13, ST6GAL2, ST6GALNAC3, ST6GALNAC5, ST8SIA2, ST8SIA3, ST8SIA6, STAC, STAG2, STATH, STAU2, STC1, STEAP4, STEEP1, STIM2, STK26, STK31, STK32A, STK32B, STK33, STK35, STK39, STMN4, STOML3, STOX2, STRBP, STT3B, STUM, STXBP5L, STXBP6, SUCLA2, SULT1E1, SUN5, SUPT20HL2, SUSD1, SUSD4, SV2C, SVIP, SVOP, SYBU, SYCP1, SYK, SYN2, SYN3, SYNDIG1, SYNE2, SYNPR, SYPL2, SYT1, SYT10, SYT13, SYT15, SYT16, SYT2, SYT4, SYT6, SYTL4, SYTL5, TAAR1, TAAR2, TAAR9, TAB2, TAF4, TAFA2, TAFA4, TAGAP, TAMM41, TAPT1, TARP, TAS2R7, TBC1D21, TBC1D22A, TBC1D3B, TBC1D9B, TBR1, TBX15, TBX20, TBX3, TBX5, TBXT, TCEAL4, TCEAL8, TCEAL9, TCEANC, TCERG1, TCF15, TCF7, TCHH, TCIM, TCP10L, TDRD1, TDRD3, TDRD5, TDRD9, TECTA, TEDDM1, TEKT3, TEKT4, TENM1, TENM2, TENT4A, TENT5C, TERF2IP, TERT, TES, TESPA1, TEX101, TEX11, TEX15, TEX29, TFEC, TFPI2, TGM3, TGM6, THADA, THBS4, THEMIS, THNSL2, THOC1, THOC2, THRB, THSD7A, TIPARP, TLR5, TLX3, TMC1, TMC2, TMC3, TMCO5A, TMEM106B, TMEM108, TMEM132B, TMEM158, TMEM164, TMEM174, TMEM182, TMEM183A, TMEM200A, TMEM215, TMEM232, TMEM252, TMEM255A, TMEM260, TMEM273, TMEM45B, TMEM74, TMEM74B, TMPRSS4, TMSB15A, TMTC1, TMTC4, TMX4, TNC, TNFRSF11B, TNFRSF13B, TNFSF13B, TNFSF14, TNMD, TNNI3K, TNP1, TNR, TNS1, TPD52L1, TPD52L3, TPH2, TPRA1, TRAT1, TRDN, TRH, TRIB2, TRIM29, TRIM33, TRIM42, TRIM43, TRIM55, TRIM67, TRIM9, TRIQK, TRMT11, TRPC3, TRPC5, TRPC6, TRPC7, TRPM3, TRPV5, TSBP1, TSEN15, TSHR, TSHZ2, TSLP, TSPAN12, TSPAN17, TSPAN18, TSPAN2, TSPAN6, TSPAN7, TSPOAP1, TSPYL5, TTBK1, TTC28, TTC29, TTLL2, TTLL7, TTLL9, TTN, TUBB2B, TUSC3, TXNDC16, TXNL1, TYR, UACA, UBASH3B, UBD, UBE2A, UBE2E2, UBE2QL1, UBE2U, UBLCP1, UBXN2B, UFM1, UGT2A1, UGT2A2, UGT2B28, UGT2B4, UGT3A1, UGT3A2, UGT8, ULK4, UMODL1, UNC5A, UNC5C, UNC79, USH2A, USP26, USP43, USP47, USP9X, USPL1, UST, UTP18, VANGL1, VAT1L, VAV3, VEGFC, VEGFD, VEPH1, VGLL1, VGLL2, VIP, VIPR2, VOPP1, VPREB1, VPS50, VSIG1, VSNL1, VSTM1, VSTM2A, VSTM4, VSX1, VSX2, VTCN1, VWA3A, VWA5A, WASF1, WDFY4, WDR26, WDR41, WDR44, WDR48, WDR70, WFDC13, WFDC2, WFDC9, WHRN, WIF1, WNT11, WNT2, WRN, WSCD1, WSCD2, WT1, WWC1, XAGE1B, XAGE2, XAGE5, XCL1, XCR1, XIRP1, XIRP2, XK, XKR4, XKR6, XKR9, XKRX, YAE1, YIPF7, YPEL5, YTHDC2, ZBTB10, ZBTB18, ZBTB20, ZBTB40, ZC2HC1A, ZC3HAV1, ZCCHC12, ZCCHC2, ZDHHC13, ZDHHC14, ZDHHC21, ZFHX4, ZFP64, ZFPM2, ZIC1, ZIC3, ZIC4, ZMAT1, ZMAT4, ZNF133, ZNF175, ZNF280A, ZNF280B, ZNF280C, ZNF326, ZNF365, ZNF396, ZNF407, ZNF423, ZNF503, ZNF518A, ZNF519, ZNF521, ZNF532, ZNF577, ZNF608, ZNF618, ZNF641, ZNF648, ZNF691, ZNF703, ZNF704, ZNF75D, ZNF804B, ZNF81, ZNF831, ZNF92, ZPBP, ZPBP2, ZPLD1, ZSWIM5

Column: 1471-2164-14-S8-S3-S2.xls-H3K27me3_treatment_gene_desert-GeneSymbol
Caption: We have identified a total of 10,067 DHMSs for H3K**2**  Additional file 2  Click here for file
Genes (348): AADAT, ACO1, ADAMTS3, ADAMTSL1, ADARB2, ADCY8, ADGRL2, ADGRL4, ADRA2A, AEBP2, AGTR1, AGTR2, AJAP1, ALCAM, ALLC, AMOT, ANKRD7, ANO3, ANXA1, ARAP2, ARGLU1, ARL4A, ARRDC3, ASPH, ATP11B, ATP5MC3, B3GALT1, B3GAT1, BARHL2, BCOR, BMP2, BMP4, BOD1L1, BRINP3, BTBD3, C1orf87, C2orf69, C4orf33, C8orf48, CAND1, CASK, CASP12, CBLL2, CBLN2, CCDC196, CCNH, CD109, CDC14C, CDH13, CDH20, CENPW, CEP44, CETN3, CFAP418, CHAC2, CHMP1B, CHRM2, CLINT1, CMC1, CNTN3, COBL, COL11A1, CPEB2, CRIM1, CRISPLD1, CSMD1, CSMD3, CSNK1G3, CT83, CXCL12, CXCR4, DAAM1, DAB2, DACH1, DACT1, DAD1, DCDC1, DDHD1, DDX53, DIPK2B, DIRAS2, DKK2, DMAC1, DMRT2, DMRTA1, DNAH5, DRD1, DYRK2, EDNRB, EFNA5, ELAC2, EOMES, EPHA3, EPHA7, ERCC4, ETV1, FAM170A, FAM241A, FANCL, FIGN, FLRT2, FOLH1, FOXD3, FOXP2, FRG1, FSTL5, FTMT, G2E3, GALNTL6, GALR1, GATA3, GDF6, GFRA2, GGTLC1, GPAM, GPR101, GPR149, GRAMD2B, GRB14, GRIK2, GSDMC, GULP1, GYPA, HACE1, HAO1, HDAC4, HDDC2, HDGFL1, HGF, HINT1, HNF4G, HNRNPA3, HNRNPD, HRH4, HS3ST5, HSF2, HTR2C, IER3IP1, IGFBP7, INSC, IPO5, IRX4, JAG1, JRKL, KCND2, KCNH7, KCNJ16, KCNJ2, KCNN2, KCNT2, KCNV1, KCTD12, KCTD16, KCTD8, KHDRBS2, KIF2A, KIF2B, KLF6, KLHL1, KRABD4, KYNU, LMO7, LNPK, LPIN1, LRATD1, LRATD2, LRP12, LRP1B, LRRC7, LUZP2, LYPLAL1, LZTS1, MAFB, MAGI2, MAN1A1, MANEA, MAOA, MAP2, MAP3K7, MARCKS, MAT2B, MATN1, MBL2, MC4R, MCTP2, MDFIC, MEF2C, MEX3B, MID1IP1, MITF, MMS22L, MPDZ, MPHOSPH6, MPPED2, MSC, MSX2, MTPN, MTRR, MYOM2, NAF1, NAV3, NEGR1, NFIA, NKAIN3, NKX6-1, NMBR, NOCT, NPHP4, NPVF, NR2F2, NR4A3, NRG1, NRXN1, NRXN3, NSG2, NSUN3, NUDT12, NWD2, NXPH2, OLFM3, OPRM1, OR4E2, OTOL1, PABPC4L, PAPSS1, PAX1, PCDH10, PCDH15, PCDH18, PCDH20, PCDH7, PCDH9, PDE3A, PELO, PEX2, PFKP, PIEZO2, PIK3C3, PITX2, PKDCC, PKIA, PKN2, PLCL1, PLET1, PLOD2, PLPP4, PLSCR5, PLXNA2, PMAIP1, PMP22, PODXL, POM121L12, POTEA, POU2AF2, POU4F1, POU5F1B, PPDPFL, PPP1R2C, PPP1R3A, PRELID2, PRKCQ, PROX1, PRR16, PSMD7, PTBP2, PTCHD4, PTPRU, QKI, RAB38, RAB4A, RAP2A, RARB, RASA1, RASSF9, RFPL4B, RGMB, RGS17, RIMS1, RIOK2, RNF144A, RORB, RPA4, RPS24, RPS6KA3, RSPO3, RYBP, S1PR1, SATB2, SEC61B, SEMA3D, SETBP1, SHH, SLC27A6, SLC30A10, SLC8A1, SLIT2, SLITRK5, SMAD2, SMARCA2, SMC2, SNTG1, SOCS6, SOX3, SOX9, SPHKAP, SPRED2, SPRY2, SPTLC3, SS18, ST13, ST6GAL2, STIM2, STT3B, SUCLA2, SVIP, SYT4, TBL1XR1, TBX18, TBX3, TENM2, TENM4, TERF2IP, TFEC, TFPI, THRB, TMEM132C, TMEM182, TMEM229A, TRIB1, TRIB2, TRPS1, TSHZ2, UBE2E2, UGT8, VGLL3, VRK2, ZEB2, ZFHX4, ZFP64, ZIC1, ZIC3, ZIC4, ZNF385D, ZNF462, ZNF521, ZNF608, ZPLD1, ZWINT

Column: 1471-2164-14-S8-S3-S2.xls-H3K27me3_wild_type_pattern-GeneSymbol
Caption: We have identified a total of 10,067 DHMSs for H3K**2**  Additional file 2  Click here for file
Genes (597): ABCA13, ABCB7, ABI3BP, ACSL4, ACSS1, ACTN2, ADAMTS2, ADAMTS9, ADCK1, ADCY2, ADD2, ADGB, ADGRA1, ADGRA3, ADGRG2, ADO, ADRA2A, AFF3, AGMO, AGTR2, AIPL1, AK5, AKAP7, ALMS1, AMBN, AMELX, ANAPC16, ANO2, APBA1, APOB, APOOL, AREG, ARHGAP15, ARHGAP6, ARHGEF1, ARHGEF12, ARMC3, ARMCX2, ARPP21, ASB4, ASIC2, ASNS, ASTN2, ATF6, ATG4A, ATP11C, ATP5MC3, ATP6AP2, ATPSCKMT, BAGE5, BCL11B, BCOR, BEND2, BEX4, BICC1, BMI1, BMP15, BMP7, BNC2, C14orf180, C1D, C1orf87, C4orf50, C6orf118, C8orf34, CA10, CA8, CAAP1, CACNA1B, CACNA1C, CACNA1H, CACNB2, CADM1, CALN1, CAMK4, CARD11, CBLN1, CBLN2, CC2D2B, CCDC102B, CCDC120, CDH20, CDH22, CDH23, CDH7, CDKL5, CDON, CDYL2, CEACAM21, CELF2, CEP162, CEP57L1, CFAP418, CFAP77, CHCHD3, CHD2, CHD6, CHM, CHRDL1, CHRM3, CHST1, CHST3, CIMIP1, CLCN5, CLEC11A, CLINT1, CMPK2, CNTN5, COL22A1, COL24A1, COL4A6, COL5A1, COL6A5, COL6A6, COP1, CRB1, CREB5, CRHR1, CRNN, CSMD1, CSMD2, CSMD3, CSNK1G3, CSPP1, CTNNA3, CUL4B, CXCL12, CXorf58, CYBB, CYP2A13, CYP4B1, CYP7B1, DAB1, DACH2, DCC, DCN, DCTD, DDIT4, DDX53, DEFA5, DGKK, DIAPH2, DIO3, DLG2, DLGAP2, DNAAF11, DOCK2, DOK5, DPY19L2, DRP2, DUSP10, EBF1, ECRG4, EFHC2, EFR3A, EGFL6, ELAPOR2, ELMO1, EML1, EN2, ENOX2, ENTREP2, EPHA8, EPYC, ERC2, ESRRG, ETNPPL, EYA2, EZHIP, F11, FAM133A, FAM47B, FAM47C, FAM78B, FAM9B, FAT3, FBXL17, FBXL7, FBXO11, FBXO15, FFAR2, FGF10, FGF12, FGF13, FGF14, FOXK1, FREM3, FRG1, FSHR, FST, FSTL5, FYB2, FZD1, GABRB2, GABRE, GALNT14, GALR1, GEMIN8, GFRA1, GHSR, GLRA1, GMPR, GNL3L, GOLM1, GPC3, GPR101, GPR12, GPRC6A, GPRIN2, GRIK4, GRIP1, GRIPAP1, GRM8, GUCY2F, H2AP, HEY2, HHIPL2, HLA-DMB, HMGB3, HNRNPA3, HOXD3, HS6ST2, HS6ST3, HSD17B3, HUNK, ICE1, ID4, IDO2, IGFBP7, IGFL4, IGLON5, IGSF1, IGSF21, IGSF5, IKZF1, IL1RAPL1, IL1RAPL2, IL21R, IL5RA, INTS6L, IQUB, IRX1, IRX2, ITGA4, ITM2A, JADE3, JAKMIP1, JAKMIP2, KCNAB1, KCND2, KCNF1, KCNH1, KCNJ10, KCNK6, KCNMB2, KCNQ1, KCNQ2, KCNS3, KCNT2, KCTD1, KCTD8, KERA, KHDRBS3, KIAA0513, KIAA1217, KIF25, KIF4A, KIRREL3, KLF15, KLHL4, KRT76, KRTAP19-8, KSR2, L3MBTL4, LAMA2, LDB2, LEUTX, LHFPL1, LHX8, LMAN2L, LRATD2, LRCH2, LRP2, LRPAP1, LRRC30, LRRTM3, LSAMP, LSM14A, LUZP4, LYPD6, LYPLAL1, MACROD2, MAFB, MAGEA10, MAGEA11, MAGEA4, MAGEA8, MAGI2, MAGI3, MAML3, MAMLD1, MAP3K15, MCF2, MCPH1, MCTP1, MCU, ME3, MED27, MEF2C, MEGF11, MGMT, MID1, MITF, MKI67, MMEL1, MMRN1, MPPED1, MSMB, MTR, MYC, MYH7B, MYO16, MYO3B, MYOM2, MYT1L, NAF1, NALF1, NALF2, NAP1L3, NCALD, NCAM1, NCKAP5, NEXMIF, NFIB, NIPBL, NKAIN2, NKAIN3, NKAP, NKRF, NLRP13, NLRP4, NLRP5, NMNAT3, NONO, NOS1AP, NPAS2, NPHP4, NPSR1, NPY, NRG1, NRXN3, NTRK3, NWD2, NXPE2, NYAP2, OLFM1, OLIG3, OPCML, OPHN1, OR13H1, OR2F2, OR56A4, OR8B4, OR8D1, P2RY10, P2RY4, PAK3, PAPOLG, PAX1, PAX2, PBX1, PCDH11X, PCDH19, PCDH20, PCP4, PCSK2, PDE10A, PDE6H, PDE8B, PDHA1, PDK3, PDZD2, PDZRN3, PDZRN4, PELI2, PHACTR1, PHACTR3, PHOX2B, PHYHIPL, PIWIL1, PJA1, PKNOX2, PLCL1, PLEKHA5, PLET1, PLPP4, PLS3, PLXNA2, PNMA3, POGK, POU5F1B, PPP1R16B, PPP1R2C, PPP1R3C, PRDM16, PRELP, PRIM2, PRKAG3, PRKN, PRLHR, PRMT8, PRNP, PRPS2, PRR18, PRSS58, PSD2, PSG9, PTEN, PTER, PWWP3B, RAB4A, RAB9B, RAI2, RALGAPA2, RAP2A, RASL11A, RBFOX3, RBM46, REDIC1, RELN, REPS2, RERG, RGS2, RGS22, RHOJ, RIMBP2, RMDN2, RNF144A, RNGTT, ROBO1, ROBO2, RORA, RPA3, RPL38, RPRM, RPS29, RPS6KA3, RPTN, RTL4, RUNX2, RYR2, RYR3, SCARA3, SCGB3A1, SCHIP1, SCP2D1, SDC2, SDK1, SDR16C5, SEC16B, SEC23IP, SELENOV, SEMA6A, SESTD1, SETD4, SFMBT2, SFRP2, SFXN1, SH2D1A, SH2D4B, SH3BGRL, SH3GL2, SH3KBP1, SHOX2, SHROOM4, SIAH3, SIX6, SLAIN1, SLC16A2, SLC24A2, SLC24A3, SLC24A4, SLC30A8, SLC35F3, SLC4A4, SLC7A3, SLC9A3, SLC9A7, SLCO3A1, SLCO5A1, SLIT3, SLITRK3, SMARCA1, SMARCAD1, SMIM14, SMYD2, SNCAIP, SNRPB2, SNTB1, SNX2, SORCS1, SORCS3, SORL1, SOWAHC, SOX1, SPACA7, SPANXA2, SPATA19, SPATS1, SPDL1, SPOCK1, SPOCK2, SPRED1, SRXN1, SS18, ST8SIA3, ST8SIA4, STARD8, STOX2, STXBP5L, STXBP6, SULF1, SULF2, SV2C, TAC1, TAGAP, TAMM41, TBC1D22A, TBL1X, TBR1, TBX20, TCERG1L, TCL1A, TDP1, TDRD3, TENM1, TENM2, TENT4A, TENT5D, TFAP2D, THEMIS, TIMD4, TLE3, TMEM100, TMEM114, TMEM121, TMEM132B, TMEM132D, TMEM164, TMEM220, TMEM232, TNFAIP6, TNFSF8, TNIK, TNN, TNP1, TNR, TOX2, TRAT1, TREH, TRPC3, TSHZ2, TSPEAR, TTC28, TTC29, TTN, TTPA, TUBGCP3, TXNL1, UBIAD1, UNC5C, UPRT, USP25, UST, VAT1L, VAV3, VIT, VRK1, VWA5A, WDR11, WSCD1, WWOX, XAGE3, XCL1, ZBBX, ZEB2, ZFAT, ZIC3, ZNF254, ZNF30, ZNF578, ZNF618, ZNF622, ZNF75A, ZNF804B, ZNRF4, ZSWIM5
